Source: Rummagene, which extracts columns of genes from supplementary tables. Genes are given as human symbols even where the study used another organism, and not in the table's order.

Genes (31): RPL15 CIRBP RPL34 RBM3 CPSF6 RPS7 RPL31 HNRNPAB MRPS14 HNRNPD SRSF1 SDR9C7 DAZAP1 HNRNPH3 PSMA1 RPS13 H1-0 EIF6 HNRNPDL ACO1 CALHM4 HEPHL1 EIF3L LSM14A TXNRD1 SRSF3 NOP58 RBMX NOP56 SNRPC EIF3F
Column: ijbsv22p7760s2.pdf-1-HMCN2

Genes (43): RPL13 RPL30 PABPC1 RPL6 HNRNPH1 HNRNPA2B1 HNRNPK VIM TIAL1 RALY EWSR1 HNRNPA3 SNRPD3 YBX1 EEF2 RPL29 HNRNPF RPL18 SNRPE HSP90AB1 RBM14 RPL4 ANXA1 RPL27A RPL24 EIF3D RPL21 RPLP2 RPS11 RPL18A RPL14 RPL35 CAVIN1 RPS2 RPS15A FUS ELAVL1 RPL38 RPS4X EEF1G HNRNPU RPL8 TUBA1B
Column: ijbsv22p7760s2.pdf-3-RPS25

Genes (46): RPS3 RPL19 MRPS7 SNU13 RPS14 SNRPD1 ILF3 FBL TARDBP RPL23A HSPD1 RPS3A NOP10 EIF5 RPS5 RPL28 DDX21 RPL5 MRPS17 HSP90AA1 RPL3 HNRNPA0 RPS18 SRP14 SNRNP70 AGFG1 SF1 RPL7 RPL7A TUFM HNRNPR HNRNPL LRPPRC RPS16 RPL26 HNRNPM MRPL23 EIF3A PCBP2 EEF1D DDX5 DDX17 PABPN1 RPS9 YBX3 RPL9
Column: ijbsv22p7760s2.pdf-4-RAE1

Genes (32): SYNCRIP NUCLEOLIN EIF2S1 MBNL1 HSP90B1 MYH4 FAU RPL11 G3BP1 PCBP1 CRYZ NUDT21 HNRNPH2 STAU1 ILF2 PARK7 KHSRP RPLP1 CLTC TIA1 DHX15 CAPRIN1 RPL35A PABPC4 ACTN1 RPL22 PTBP1 NPM1 TRA2B HNRNPUL1 EIF3I PSMA6
Column: ijbsv22p7760s2.pdf-5-EIF2S3_EIF2S3B

Paper: PMC13618004
